Paper: PMC5348737
Gene lists read by software from the paper's tables and supplementary files (Rummagene). Names were converted to human gene symbols, whatever the organism studied; row order is not kept.

Column: 40709_2017_Article_63.nxml--Genes
Caption: of SIDS-causative mutations of one specific gene or two, and is presented in Table **2**  Long QT syndrome as a causative factor of SIDS and implicated mutations—Genetic studies focusing on one single or two genesSCN5ASCN4BSNTA1CAV3KCNH2
Genes (5): CAV3, KCNH2, SCN4B, SCN5A, SNTA1
